Paper: PMC2228275
Gene lists read by software from the paper's tables and supplementary files (Rummagene). Names were converted to human gene symbols, whatever the organism studied; row order is not kept.

Column: 1475-2867-7-18.nxml--Unnamed_0
Caption: 27 genes to Dex-treated thymocytes to obtain those conserved between human and mouse (Table **3**)  Conserved gene expression signature for GC-sensitivity in thymocytes and multiple leukemiasMouse vs. HumanCell lineageType of cellNameBCL2L11CDC6DDIT4DSCR1FKBP5NFKBIAOGTPA2G4PRG1TXNIP
Genes (35): SCARB1, MAP4, CDC6, ARHGEF7, UBE2S, BCL2L11, FGFR1, TRAF3IP2, NFKBIA, MYC, VCL, AK2, TAGLN2, OGT, TSC22D3, NME1, FKBP4, YAF2, TXNIP, NR3C1, FKBP5, CALR, IFRD1, MTHFD1, DDIT4, RBMS1, PIAS2, PIK3R1, HRAS, ID1, SRM, MT1A, HDAC1, IL7R, ITGA6

Column: 1475-2867-7-18.nxml--GC-response
Genes (9): OGT, NFKBIA, DDIT4, CDC6, PA2G4, TXNIP, BCL2L11, RCAN1, FKBP5
